Paper: PMC8927907 (part 6 of 7)
Gene lists read by software from the paper's tables and supplementary files (Rummagene). Names were converted to human gene symbols, whatever the organism studied; row order is not kept.

Column: mmc9.xlsx-1_skyblue3_Cluster_Genes-ensembl_gene_id; mmc9.xlsx-1_skyblue3_Cluster_Genes-hgnc_symbol
Caption: Table S8. Up_Pos WGCNA Clusters Functional Annotation, related to Figure 4A
Genes (303): ABHD17B, ABHD2, ACAP2, ACBD3, ACBD5, ACOT2, ADNP, ADO, AGFG1, AGGF1, AMPD3, ANKRD13C, ANKRD40, ANP32E, AP4E1, APBB2, ARCN1, ARHGAP12, ARHGAP5, ARID5B, ARL5A, ATE1, ATG13, ATMIN, ATP2A2, ATP6V0A2, ATXN7L3B, AZI2, BAG5, BBS5, BCL2L11, BLCAP, C1GALT1, C2orf15, CAMSAP2, CBFB, CCDC47, CD274, CDC14B, CDC23, CDC27, CDC50A, CDC73, CEBPG, CENPL, CEP120, CEP20, CLIP1, CMTR2, CPSF6, CPSF7, CPT2, CRCP, CSDE1, CSNK1A1, CSNK2A1, CUL3, CYLD, DCP1A, DDX20, DDX46, DDX5, DDX6, DENND6A, DHX29, DHX57, DNAL1, DPP8, DYNC1LI1, EIF1AD, EIF2AK2, EIF4ENIF1, ELL2, EPC2, ETV3, FAM217B, FBXL3, FBXO11, FBXO28, FBXO30, FBXO32, FBXW11, FEM1B, FHIP2A, FIP1L1, FKBP5, FOXJ3, FOXN2, FRS2, FXR1, GCNT2, GGNBP2, GNA13, GOLGA5, GPR107, GSK3B, GTF2IRD2, GTF3C4, GTPBP10, HAPSTR1, HAUS6, HBS1L, HERPUD1, HIPK1, HIPK3, HSP90B1, HSPA5, ID4, IKZF4, IL13RA1, IL6R, IL6ST, IST1, JADE1, KBTBD8, KCTD20, KIAA1958, KIF2A, KIF5B, KLHL15, KPNB1, LDLRAD3, LIN54, LPCAT3, LRP8, LRRC58, MAPK1IP1L, MBNL1, MCPH1, MDC1, MED4, MFSD6, MIA3, MIER3, MKRN2, MMGT1, MORF4L1, MORF4L2, MSL2, MTPAP, MTPN, MYLIP, N4BP2, NAA30, NANP, NCKAP1, NKAP, NR1D2, NR3C1, NUDT19, NUP155, NUS1, OPA1, OTUD4, PALS1, PARP2, PCDHB16, PDE4D, PDIK1L, PDZD8, PHF10, PHF7, PIGA, PITHD1, PLEKHB2, POLR2B, PPIG, PPIL6, PPP1CB, PPP1R15B, PPP2CB, PPP3CA, PPP3R1, PPP6R3, PRLR, PRNP, PRPF40A, PSPC1, PTBP2, PTPN11, PURB, PXK, RAB11FIP2, RAB12, RAB14, RAB21, RAB22A, RAB5A, RAP1A, RAPH1, RBM12, RBM27, RFWD3, RFXAP, RIMOC1, RLIM, RNF145, RNF41, RNF6, RPP14, RPRD1B, RPRD2, RPS6KA3, RRM1, RSRC1, RTN4, SAMD8, SCAF4, SCO1, SDE2, SEC24D, SENP2, SFMBT1, SFT2D2, SGMS2, SHOC2, SLAIN2, SLC25A32, SLC6A6, SLTM, SMAD4, SMC3, SMG7, SNIP1, SOCS4, SOCS6, SOS2, SP3, SPIN1, SPOPL, SPRTN, SPTY2D1, SRSF5, SS18, STAG2, STAM, STAT3, STIM2, STX3, SUCO, TAF3, TFRC, TGOLN2, TGS1, THRAP3, TIGD2, TLK2, TMEM167B, TMEM192, TMEM209, TNPO1, TP53INP2, TRAF6, TTC39C, TYW3, UBC, UBE2K, UBR7, UHMK1, USP13, USP7, UTP23, UVRAG, VAMP3, VCF1, VCPIP1, VCPKMT, VEZF1, WAC, WASF3, WASL, WDR20, WDR33, WDR82, WHAMM, XIAP, XPO4, XPOT, YTHDC1, YY1, ZBTB24, ZBTB33, ZC3H12C, ZDHHC4, ZFAND5, ZFP91, ZFR, ZNF134, ZNF148, ZNF24, ZNF275, ZNF317, ZNF394, ZNF483, ZNF567, ZNF568, ZNF583, ZNF614, ZNF649, ZNF689, ZNF711, ZNF800, ZNF805

Column: mmc9.xlsx-19_steelblue_Cluster_Genes-ensembl_gene_id; mmc9.xlsx-19_steelblue_Cluster_Genes-hgnc_symbol
Caption: Table S8. Up_Pos WGCNA Clusters Functional Annotation, related to Figure 4A
Genes (49): ACVR2B, ARID4B, ATAD2B, ATF7, BUD13, CAPRIN2, CASP2, CCDC93, CREBZF, CRLF3, DCP2, EDRF1, FBXW2, GATAD1, GEN1, KIN, LONRF1, MSANTD2, MTR, NFYA, NHLRC3, OGT, PAXBP1, PLEKHA8, PPWD1, PRKAA2, QSER1, RBPJ, RSRP1, TMEM170A, TRAPPC2, TSC1, TTC9C, UBN2, WSB1, ZC3H8, ZFC3H1, ZNF141, ZNF154, ZNF224, ZNF286A, ZNF343, ZNF397, ZNF417, ZNF587, ZNF589, ZNF621, ZNF91, ZRANB2

Column: mmc9.xlsx-39_blue_GO_terms-geneID
Caption: Table S8. Up_Pos WGCNA Clusters Functional Annotation, related to Figure 4A
Genes (7): AGO3, EZH1, KDM4C, KLHL3, MAP3K12, MPHOSPH8, RBM26

Column: mmc9.xlsx-39_blue_Cluster_Genes-ensembl_gene_id; mmc9.xlsx-39_blue_Cluster_Genes-hgnc_symbol
Caption: Table S8. Up_Pos WGCNA Clusters Functional Annotation, related to Figure 4A
Genes (10): AGO3, EZH1, KDM4C, KLHL3, MAP3K12, MPHOSPH8, POGZ, RBM26, SUGP2, ZNF793

Column: mmc9.xlsx-22_lightyellow_Cluster_Genes-ensembl_gene_id
Caption: Table S8. Up_Pos WGCNA Clusters Functional Annotation, related to Figure 4A
Genes (33): ABL2, ADAR, AGO2, ARHGAP35, BAZ2A, CDK12, DSTYK, EP300, GPATCH8, ICE1, KANSL1, KAT6A, KLHL36, LMTK2, MED13L, MIDEAS, NCOA6, NSD1, PRPF8, SAP130, SETBP1, SETD2, SIN3A, SMCR8, SOCS7, SPEN, STK35, TANC2, TRAPPC10, TULP4, WNK1, ZBTB20, ZNF384

Column: mmc9.xlsx-22_lightyellow_Cluster_Genes-hgnc_symbol
Caption: Table S8. Up_Pos WGCNA Clusters Functional Annotation, related to Figure 4A
Genes (39): ABL2, ADAR, AGO2, ARHGAP35, BAZ2A, CDK12, DSTYK, EP300, GPATCH8, ICE1, KANSL1, KAT6A, KLHL36, LMTK2, MED13L, MIDEAS, MT-ATP8, MT-CO2, MT-CYB, MT-ND4, MT-ND5, MT-ND6, NCOA6, NSD1, PRPF8, SAP130, SETBP1, SETD2, SIN3A, SMCR8, SOCS7, SPEN, STK35, TANC2, TRAPPC10, TULP4, WNK1, ZBTB20, ZNF384

Column: mmc9.xlsx-11_orangered4_Cluster_Genes-ensembl_gene_id; mmc9.xlsx-11_orangered4_Cluster_Genes-hgnc_symbol
Caption: Table S8. Up_Pos WGCNA Clusters Functional Annotation, related to Figure 4A
Genes (114): ACVR1, AFF4, AHCTF1, ALMS1, AP1G1, ASH1L, ATP6V1C1, BBX, BDP1, BIRC6, BLTP1, BMPR2, BPTF, CCSER2, CEP170, CHD7, CHD9, CHIC1, CNOT6, CRKL, CSNK1G1, DDI2, DGKH, DICER1, DIP2B, DMXL1, DYRK3, EIF3A, ESYT2, FAM135A, FAM91A1, FGD4, FMR1, GOLGA4, GTF2A1, GXYLT1, HECTD1, HELZ, KAT6B, KDM2A, KDM5A, KLHL2, KMT2A, KMT2C, LNPEP, LRP6, MED14, MFAP3, MGA, MIB1, MKLN1, MLLT10, MPHOSPH9, MTF1, MTMR4, MTMR9, MYCBP2, N4BP1, NCOA2, NCOA3, NFAT5, NFX1, NIN, NIPBL, NPC1, OTUD3, PANK3, PARP11, PBRM1, PHF20, PHIP, PIK3C2A, PIKFYVE, POGK, POMK, PPP1R12A, PRDM10, PROX1, PRR14L, PTPN4, PUM1, PUM2, RANBP2, RBM12B, RGS17, ROCK2, RSF1, SBNO1, SEC24B, SETX, SFXN1, SON, SOS1, STK4, TAOK1, TNRC6B, TPR, UBE4A, UBR3, UBR5, USP9X, VPS13C, VPS54, WDR47, ZBTB37, ZBTB38, ZC3H11A, ZFAND4, ZNF106, ZNF12, ZNF283, ZNF391, ZNF451, ZNF681

Column: mmc9.xlsx-8_darkgreen_Cluster_Genes-ensembl_gene_id; mmc9.xlsx-8_darkgreen_Cluster_Genes-hgnc_symbol
Caption: Table S8. Up_Pos WGCNA Clusters Functional Annotation, related to Figure 4A
Genes (135): ALG10B, AMMECR1L, ANKRD12, ARID4A, ATG16L1, ATXN7, BNIP3L, BOD1L1, BRWD1, BTN2A1, CCND2, CCNT1, CCNT2, CELF1, CHD1, CITED2, CNOT4, CPEB4, CREBRF, CSRNP2, DCUN1D3, EDEM1, FANCM, FNIP1, GAN, GAPVD1, GATAD2B, GOLGB1, HAUS3, HIVEP2, HMG20A, INO80D, INPP5B, IPMK, IRGQ, ITSN2, JMY, KDM3A, KLHL20, KLHL28, KMT2E, LETMD1, LONRF3, LPIN1, LPXN, LRIG2, LYSMD3, MDM4, MED13, METTL14, MSL1, MTX3, NAA25, NCR3LG1, NHLRC2, NUFIP2, NUP153, OSBP, PDPR, PHC3, PHF3, PHLPP2, PLAG1, PLAGL2, POU2F1, PRKD3, PRRC2C, PTAR1, RAD54L2, RC3H2, REL, RFX7, RICTOR, RMND5A, RNF111, RORA, RSBN1, SECISBP2L, SENP5, SETD5, SFMBT2, SIX4, SLC11A2, SLC25A36, SMAD5, SMG1, SNTB2, SPAG9, SSH2, STRN3, TCTN2, TET2, TMCC1, TMEM67, TMF1, TNKS2, TNRC6A, TRIM33, UBXN7, USP37, USP49, XPNPEP3, ZBTB35, ZC3H6, ZCCHC2, ZDBF2, ZFP30, ZNF101, ZNF107, ZNF121, ZNF17, ZNF175, ZNF226, ZNF227, ZNF264, ZNF292, ZNF383, ZNF431, ZNF436, ZNF526, ZNF529, ZNF555, ZNF557, ZNF585B, ZNF606, ZNF644, ZNF675, ZNF699, ZNF766, ZNF770, ZNF8, ZNF850, ZNFX1, ZSCAN12, ZSCAN29

Column: mmc9.xlsx-3_greenyellow_Cluster_Genes-ensembl_gene_id; mmc9.xlsx-3_greenyellow_Cluster_Genes-hgnc_symbol
Caption: Table S8. Up_Pos WGCNA Clusters Functional Annotation, related to Figure 4A
Genes (301): ABCC5, ABHD10, ABI2, ACLY, ACP6, ACVR1C, ADAMTS5, ADCY1, AKAP11, AKT3, AKTIP, AMIGO1, AP3B2, APH1B, ARHGEF9, ARNT2, ASAP1, ASPNAT, ATP6V1A, ATP6V1B2, ATP9A, B3GALNT1, BCL2L13, BCL2L2, BICD1, BTBD3, C3orf18, CALCOCO2, CAMK2D, CAMTA1, CAPN13, CC2D2A, CD200, CDC42EP3, CDK5R1, CDKN1B, CDON, CHD6, CKAP2, CNNM2, CPE, CREBL2, CSRNP3, CTBS, CYYR1, DCBLD1, DCTN4, DIS3L, DPYSL2, DYNC2LI1, DZIP3, EDARADD, EDIL3, EHD3, ELMO2, ELOVL4, EMP2, ENPP4, ENPP5, EPHX2, ESR1, ETFDH, FAM161A, FAM167A, FAM168A, FAM169A, FAM8A1, FBXL17, FBXW7, FBXW8, FICD, FITM2, FMN1, FOXO1, FSTL5, FTO, G3BP2, GABRG2, GALNT13, GBA1, GCH1, GCNT1, GDF11, GJD2, GM2A, GNAI1, GNG4, GNS, GOPC, GPC6, GPD1L, GPR158, GPR75, GRAMD1B, GRIN2A, GRSF1, GSE1, HADH, HCFC2, HEXA, HIPK2, HIRIP3, HIVEP3, HMGN5, HOOK1, HS6ST3, HSD17B12, IGF2, INPP5F, ITGA4, ITPR1, JAZF1, KAT2B, KATNAL1, KBTBD6, KCNB1, KCNJ6, KCNMA1, KCTD12, KIF13A, KIF21A, KIF3A, KLHL42, KSR2, L2HGDH, LEPR, LGALSL, LIMCH1, LIX1L, LONRF2, MAN1C1, MAP1B, MAP3K9, MBNL3, MCC, MFSD11, MGAT4A, MORN4, MRPL49, MSANTD4, MTSS1, MXRA7, MYH10, MYO1D, MYO5A, NAV1, NCALD, NDEL1, NDRG3, NDUFS1, NECAP1, NEO1, NKIRAS1, NLK, NMNAT2, NOL4, NOVA2, NPTN, NSG1, NT5DC3, NUCKS1, OCRL, OSBPL10, PAFAH1B1, PAM, PCDH10, PCLO, PCYOX1, PDE3B, PDE4DIP, PDHX, PEG10, PFN2, PGAP1, PGR, PIGK, PKIA, PLA2G12A, PLCE1, PLCL2, PLCXD3, PLEKHA6, POPDC1, PPM1K, PPM1L, PPP1R14C, PPP1R3E, PPP2R2C, PRICKLE2, PRIM1, PRKAR1A, PRKCE, PRUNE2, PTEN, PTGDR2, PTGR2, PTPDC1, PTPRJ, QDPR, RAB15, RAB3B, RAB3IP, RABGAP1L, RAD21, RAP1GAP2, RDH11, RHOBTB3, RORB, RRAGD, SCAI, SCAMP1, SCAPER, SCARB2, SCD, SCD5, SCG5, SCN3B, SCRN3, SEMA3E, SEMA6D, SESN1, SESN3, SGPP2, SGTB, SH3PXD2A, SIM1, SIX3, SLC17A5, SLC25A12, SLC25A44, SLC25A53, SLC26A2, SLC46A1, SLC6A17, SLC6A4, SLC7A2, SLC8A1, SMAD9, SMOC1, SNAP25, SNAP91, SOBP, SORT1, SPIN4, SRD5A1, SSBP2, SSTR2, ST3GAL5, STK33, STON2, STX16, SULF1, SUSD1, SVOP, SYBU, SYT11, SYT16, SYT17, TENM4, TGFBR3, THRB, TLK1, TMED4, TMEM178B, TMEM196, TMEM64, TMOD2, TPD52, TPP1, TRIM2, TRIM37, TRIM4, TSC22D1, TSPAN13, TSPYL1, TTC3, TTLL7, TUB, TXNRD3, UBB, UBE3C, UBQLN2, ULK2, VAPB, VASH1, VPS33A, VPS37A, WDR7, WNK3, XKR4, YWHAH, ZBED3, ZFYVE9, ZHX1, ZKSCAN1, ZMAT3, ZNF527, ZNF620, ZNF747, ZNF827, ZNF844

Column: mmc9.xlsx-28_pink_Cluster_Genes-ensembl_gene_id; mmc9.xlsx-28_pink_Cluster_Genes-hgnc_symbol
Caption: Table S8. Up_Pos WGCNA Clusters Functional Annotation, related to Figure 4A
Genes (21): DCTN6, GHITM, HNRNPR, HSPA9, MRFAP1, NIPA2, POLR2D, PPP2CA, PSMA6, PSMD11, PSMD7, RPL7L1, RTCB, SNX12, SRP54, SRP68, SRSF9, STEEP1, UTP15, VMA12, XRCC6

Column: mmc9.xlsx-25_brown_Cluster_Genes-ensembl_gene_id; mmc9.xlsx-25_brown_Cluster_Genes-hgnc_symbol
Caption: Table S8. Up_Pos WGCNA Clusters Functional Annotation, related to Figure 4A
Genes (31): AGBL5, ASB1, BCOR, DIP2C, DYNLL2, FBXO10, FXR2, GFOD1, GNB1, HABP4, KCTD2, MECP2, MED29, MEF2D, PHAF1, PHF1, PIM2, RBM23, RORC, RUNDC1, SACK1F, SYNGAP1, TANGO2, TERF2, THRA, TSHZ1, VPS26B, ZBTB4, ZCCHC14, ZNF764, ZNF853

Column: mmc9.xlsx-32_saddlebrown_Cluster_Genes-ensembl_gene_id; mmc9.xlsx-32_saddlebrown_Cluster_Genes-hgnc_symbol
Caption: Table S8. Up_Pos WGCNA Clusters Functional Annotation, related to Figure 4A
Genes (17): ANKLE2, ARHGAP17, ARL4C, CDYL, ELK3, EPAS1, FJX1, FOSL1, HMOX1, ITPKB, KLF10, MAMLD1, MED10, RRP1B, SVEP1, TUBB6, ZDHHC5

Column: mmc9.xlsx-12_orange_Cluster_Genes-ensembl_gene_id
Caption: Table S8. Up_Pos WGCNA Clusters Functional Annotation, related to Figure 4A
Genes (104): ABHD15, ADGRL1, AHDC1, AKIP1, ARHGAP1, ARID3A, ARSA, ATP2A3, B4GALNT3, B4GALT7, BAHCC1, BCAS4, BRD3, BRSK2, C1orf210, C21orf58, C2CD2L, CBX6, CCDC88C, CD82, CDIPT, CEP68, CERCAM, CMIP, CNNM3, CST3, CTSF, CYB561, DCXR, DDR1, DUSP8, EEIG1, EMC10, FAM50B, FASN, FBXL16, FIZ1, FKBP8, FLYWCH2, FN3K, GDI1, GNAI2, GNPTG, HSD11B1L, ICMT, KCNH2, KDELR1, KLHL26, L1CAM, LRPAP1, LRRC41, MAP2K2, MAPRE3, MAZ, MEIS3, METTL25B, MLXIPL, MNT, MRPL28, MVK, MYH14, NCOR2, NFE2L1, NME4, NR2F6, NUCB1, OGDHL, PBXIP1, PGAP3, PIN1, PPL, PPP6R2, PSAP, PTPRN2, QSOX2, RAB40B, RABAC1, RABL6, REEP2, RPP25, SAMD4B, SFXN5, SGSM2, SH2B1, SLC29A1, SLC29A4, SPECC1L, STMN3, SYNGR1, TBC1D2, THEM6, TMEM175, TMEM184B, TMEM187, TOLLIP, UBE2S, VEGFB, ZBTB7A, ZDHHC14, ZFP41, ZNF358, ZNF512B, ZNF579, ZNF581

Column: mmc9.xlsx-12_orange_Cluster_Genes-hgnc_symbol
Caption: Table S8. Up_Pos WGCNA Clusters Functional Annotation, related to Figure 4A
Genes (105): ABHD15, ADGRL1, AHDC1, AKIP1, ARHGAP1, ARID3A, ARSA, ATP2A3, B4GALNT3, B4GALT7, BAHCC1, BCAS4, BRD3, BRSK2, C1orf210, C21orf58, C2CD2L, CBX6, CCDC88C, CD82, CDIPT, CEP68, CERCAM, CMIP, CNNM3, CST3, CTSF, CYB561, DCXR, DDR1, DUSP8, EEIG1, EMC10, FAM50B, FASN, FBXL16, FIZ1, FKBP8, FLYWCH2, FN3K, GDI1, GNAI2, GNPTG, HSD11B1L, ICMT, KCNH2, KDELR1, KLHL26, L1CAM, LRPAP1, LRRC41, MAP2K2, MAPRE3, MAZ, MEIS3, METTL25B, MLXIPL, MNT, MRPL28, MVK, MYH14, NBL1, NCOR2, NFE2L1, NME4, NR2F6, NUCB1, OGDHL, PBXIP1, PGAP3, PIN1, PPL, PPP6R2, PSAP, PTPRN2, QSOX2, RAB40B, RABAC1, RABL6, REEP2, RPP25, SAMD4B, SFXN5, SGSM2, SH2B1, SLC29A1, SLC29A4, SPECC1L, STMN3, SYNGR1, TBC1D2, THEM6, TMEM175, TMEM184B, TMEM187, TOLLIP, UBE2S, VEGFB, ZBTB7A, ZDHHC14, ZFP41, ZNF358, ZNF512B, ZNF579, ZNF581

Column: mmc9.xlsx-5_paleturquoise_Cluster_Genes-ensembl_gene_id
Caption: Table S8. Up_Pos WGCNA Clusters Functional Annotation, related to Figure 4A
Genes (207): AAMP, AAR2, ABL1, ACTR1A, ADM, ADPRS, ALDOA, APH1A, ARF1, ARHGDIA, ARPC1B, ASB6, ATG101, ATG9A, ATP6V0D1, ATXN7L3, BAG3, BAHD1, BLOC1S4, BRAT1, BRPF1, C19orf47, C1orf35, CAPN15, CAPZB, CCDC120, CCDC137, CDC42EP4, CDCA4, CDKN1A, CEP89, CERS4, CHAF1A, CHERP, CHTOP, CKAP4, CLPTM1, CLU, COTL1, CRTC2, CSK, CSNK1E, CSRNP1, DAPK3, DCPS, DDA1, DDX19A, DHODH, DHX30, DPM2, DRAP1, DUS1L, E2F4, ECE1, EFNB1, EIF2B4, EIF4H, ERCC1, FAM53B, FBRS, GATAD2A, GIPC1, GNB2, GNL1, GPKOW, GRAMD1A, GRINA, GRWD1, HGS, HMGA1, HNRNPA0, IER3, IFNLR1, IFRD2, IKBKG, ILF3, ITPK1, JUND, KHSRP, KIFC3, KLF16, KLHDC3, KLHL21, LETM1, LMNA, LTBP4, MAP2K7, MAP3K14, MAP7D1, MARK2, MED15, MEPCE, MID1IP1, MIDN, MKNK2, MLXIP, MTCH1, MYG1, NACC1, NCS1, NF2, NFIC, NFYC, NOC2L, NR2C2AP, NR4A1, PCIF1, PDRG1, PELP1, PER1, PGAM5, PHLDA3, PIM3, PISD, PLEKHM1, PLXNB2, PPP1R12C, PPP1R16A, PPP2R1A, PPP6R1, PPRC1, PRKCSH, PSMC4, R3HDM4, RAB11B, RAB1B, RAB36, RAB5C, RANGAP1, RAPGEF1, RASSF1, RBM38, RCE1, RELA, RIC8A, RNF126, RNF166, RNF216, RPS6KA4, RREB1, RRP12, SAFB2, SCAMP2, SDHAF2, SEMA4D, SERTAD1, SERTAD3, SESN2, SETD1A, SETD1B, SF3A2, SF3B4, SH3BP5, SLC10A3, SLC25A25, SLC41A1, SLC41A3, SLC7A1, SMARCD2, SNRPA, SPATA2, SRF, STAT5A, STK11, SUMO3, SUN2, SURF6, SUV39H1, SYVN1, SZRD1, TBC1D10B, TECPR2, TFAP4, TFIP11, THOP1, TIMM50, TMEM109, TMEM127, TOR2A, TRAF3, TRIM11, TRIM28, TRIM35, TRIM8, TSNARE1, TUBB4B, TUBG1, UBALD1, URGCP, USP22, VPS28, VPS37B, VPS4A, WASF2, WBP2, WIZ, XPO6, YTHDF1, ZBTB47, ZBTB7B, ZDHHC18, ZER1, ZFP36, ZNF219, ZNF768, ZSCAN2, ZSCAN25

Column: mmc9.xlsx-5_paleturquoise_Cluster_Genes-hgnc_symbol
Caption: Table S8. Up_Pos WGCNA Clusters Functional Annotation, related to Figure 4A
Genes (208): AAMP, AAR2, ABL1, ACTR1A, ADM, ADPRS, ALDOA, APH1A, ARF1, ARHGDIA, ARPC1B, ASB6, ATG101, ATG9A, ATP6V0D1, ATXN7L3, BAG3, BAHD1, BLOC1S4, BRAT1, BRPF1, C19orf47, C1orf35, CAPN15, CAPZB, CCDC120, CCDC137, CDC42EP4, CDCA4, CDKN1A, CEP89, CERS4, CHAF1A, CHERP, CHTOP, CKAP4, CLPTM1, CLU, COTL1, CRTC2, CSK, CSNK1E, CSRNP1, DAPK3, DCPS, DDA1, DDX19A, DHODH, DHX30, DPM2, DRAP1, DUS1L, E2F4, ECE1, EFNB1, EIF2B4, EIF4H, ERCC1, FAM53B, FBRS, GATAD2A, GIPC1, GNB2, GNL1, GPKOW, GRAMD1A, GRINA, GRWD1, HGS, HMGA1, HNRNPA0, IER3, IFNLR1, IFRD2, IKBKG, ILF3, ITPK1, JUND, KHSRP, KIFC3, KLF16, KLHDC3, KLHL21, LETM1, LMNA, LTBP4, MAP2K7, MAP3K14, MAP7D1, MARK2, MED15, MEPCE, MID1IP1, MIDN, MKNK2, MLXIP, MTCH1, MYG1, NACC1, NCS1, NF2, NFIC, NFYC, NOC2L, NR2C2AP, NR4A1, PCIF1, PDRG1, PELP1, PER1, PGAM5, PHLDA3, PIM3, PISD, PLEKHM1, PLXNB2, PPP1R12C, PPP1R16A, PPP2R1A, PPP6R1, PPRC1, PRKCSH, PSMC4, R3HDM4, RAB11B, RAB1B, RAB36, RAB5C, RANGAP1, RAPGEF1, RASSF1, RBM38, RCE1, RELA, RIC8A, RNF126, RNF166, RNF216, RPS6KA4, RREB1, RRP12, SAFB2, SCAMP2, SCNM1, SDHAF2, SEMA4D, SERTAD1, SERTAD3, SESN2, SETD1A, SETD1B, SF3A2, SF3B4, SH3BP5, SLC10A3, SLC25A25, SLC41A1, SLC41A3, SLC7A1, SMARCD2, SNRPA, SPATA2, SRF, STAT5A, STK11, SUMO3, SUN2, SURF6, SUV39H1, SYVN1, SZRD1, TBC1D10B, TECPR2, TFAP4, TFIP11, THOP1, TIMM50, TMEM109, TMEM127, TOR2A, TRAF3, TRIM11, TRIM28, TRIM35, TRIM8, TSNARE1, TUBB4B, TUBG1, UBALD1, URGCP, USP22, VPS28, VPS37B, VPS4A, WASF2, WBP2, WIZ, XPO6, YTHDF1, ZBTB47, ZBTB7B, ZDHHC18, ZER1, ZFP36, ZNF219, ZNF768, ZSCAN2, ZSCAN25

Column: mmc9.xlsx-36_tan_Cluster_Genes-ensembl_gene_id; mmc9.xlsx-36_tan_Cluster_Genes-hgnc_symbol
Caption: Table S8. Up_Pos WGCNA Clusters Functional Annotation, related to Figure 4A
Genes (14): CSNK1D, DVL3, HIC2, KDM5C, KDM6B, KMT2B, MAML1, MAU2, MBD6, PHF12, SMG5, SNAPC4, ZNF316, ZNF500

Column: mmc9.xlsx-9_green_Cluster_Genes-ensembl_gene_id; mmc9.xlsx-9_green_Cluster_Genes-hgnc_symbol
Caption: Table S8. Up_Pos WGCNA Clusters Functional Annotation, related to Figure 4A
Genes (116): AFG3L2, ANKRD28, ARHGAP19, ARIH1, ARL5B, ARL6IP1, ASPH, ATOSA, ATP1B1, ATXN1, B2M, BECN1, BFAR, BNIP2, C6orf120, CASP3, CCDC43, CCDC50, CCNK, CHMP1B, CXorf38, DAZAP2, DDX19B, DENND1B, DESI2, DHX32, DLD, DSN1, DYRK2, E2F3, EIF3L, ELF1, EOGT, EPC1, FBXO3, FEM1C, GDE1, GPATCH2, HBP1, HNRNPK, HNRNPL, IREB2, KBTBD2, KCTD9, KIAA1191, LCOR, LGALS8, LPGAT1, MAPK6, MAPK8, MASTL, MCFD2, MCM9, MDM2, MIER1, MMD, MOB1A, MORC3, MPPE1, MTMR10, NET1, NRAS, NRIP1, OGFRL1, PATL1, PIK3CB, PNRC2, POLD3, RAP2C, RBBP6, RBM43, RDH10, RIOK3, RNF103, RNF38, RPS6KB1, RUFY2, SESTD1, SETD7, SF3B1, SGPP1, SLC30A7, SLC31A1, SLC35E3, SLC39A8, SLK, SNX4, STIL, TANK, TAX1BP1, TBL1XR1, TCERG1, TFDP2, TM9SF3, TMBIM6, TMED5, TOPBP1, TRAM1, TSPAN3, UBXN2A, UFM1, USP3, USP46, USP6NL, VPS26A, VPS4B, WDFY1, WDR26, YES1, ZBTB43, ZDHHC20, ZNF267, ZNF3, ZNF43, ZNF440, ZNF680

Column: mmc9.xlsx-29_yellowgreen_Cluster_Genes-ensembl_gene_id; mmc9.xlsx-29_yellowgreen_Cluster_Genes-hgnc_symbol
Caption: Table S8. Up_Pos WGCNA Clusters Functional Annotation, related to Figure 4A
Genes (21): CAND1, CANX, CAPRIN1, CDC5L, CHUK, CLTC, COPB1, DNM1L, DR1, LRP12, MAN1A2, MAPK1, MSH6, NCOA4, PRRC1, RANBP6, SMIM13, THUMPD1, TMEM33, TOPORS, ZNF180

Column: mmc9.xlsx-7_magenta_Cluster_Genes-ensembl_gene_id; mmc9.xlsx-7_magenta_Cluster_Genes-hgnc_symbol
Caption: Table S8. Up_Pos WGCNA Clusters Functional Annotation, related to Figure 4A
Genes (139): ABHD13, ADH5, AKIRIN1, AKIRIN2, ALG14, ANAPC13, ARL1, ARPP19, ATG12, ATP6AP2, ATXN10, AZIN1, BCAP29, BLOC1S6, BTG3, BUB3, C8orf33, CAMLG, CCDC126, CCDC59, CCNH, CDC37L1, CDC42SE2, CFL2, CNBP, CNOT7, COPZ1, COX18, CYB5R4, DCK, DEK, DHX40, E2F5, E2F6, EID1, EIF5, EIF5A2, ENSA, ERP44, FBXL5, FBXO9, FYTTD1, GABPB1, GMFB, GOLT1B, HAT1, HAUS2, HCCS, HMGB1, HPRT1, IER3IP1, ITM2B, KIAA1143, LIN7C, MAGT1, MAPKAPK5, MATCAP2, MEAF6, MED30, MFF, MISO1, MOB4, MOCS2, MRPS16, MRPS23, MRPS9, MTHFD2L, MTMR6, MZT1, NAA20, NAA50, NAE1, NDUFA5, NRBF2, NUDT21, ORMDL1, OSTM1, PACRGL, PAIP2, PARL, PGRMC1, PLEKHA3, PLEKHF2, POLR3F, PPP1CC, PPP2R5C, PSMB1, QRSL1, RAB11A, RAB28, RAP1B, RARS2, REEP5, RFK, RGS2, RNF11, SAR1B, SARAF, SBDS, SCOC, SETD9, SKIC8, SLC35B1, SMPDL3A, SNRNP27, SNX2, SPAST, SPPL2A, STRAP, STYX, SUMO1, TAF11, TATDN3, TBC1D15, TBPL1, THEM4, TIPIN, TMCO1, TMED10, TMED7, TMEM106B, TMEM167A, TMEM242, TMEM59, TMEM9B, TOMM20, TPM3, TRAPPC2B, TSG101, TVP23B, TWF1, UBE2D2, UBE2D3, UBE2G1, UBE2W, YEATS4, YWHAQ, ZNF639, ZNF669

Column: mmc9.xlsx-2_skyblue_Cluster_Genes-ensembl_gene_id
Caption: Table S8. Up_Pos WGCNA Clusters Functional Annotation, related to Figure 4A
Genes (301): AHCYL2, AK2, ALG9, ALKBH8, ANKFY1, ANKIB1, AP3M1, APOL6, APPBP2, ARB2A, ARFGEF1, ARHGAP32, ARSK, ASCC3, ATF1, ATF2, ATF7IP, ATG10, ATL2, ATM, ATP2C1, ATPAF1, BAG2, BBS10, BLTP2, BMAL1, C17orf75, C1GALT1C1, C2CD5, C5orf24, CBY1, CCDC117, CCDC77, CDADC1, CDC42BPA, CDK6, CEP104, CEP162, CFDP1, CHORDC1, CKAP5, CLCN3, CLCN5, CMBL, CNKSR3, CNOT1, COPG2, CRNKL1, CTR9, CUL4B, DCAF7, DENND4C, DIAPH2, DIRAS2, DLG1, DNAJA1, DNAJC16, DNASE1, DUSP19, DUT, EDEM3, EFCAB14, EFR3A, ELOVL6, ENPP1, EPB41, EPS15, ESF1, ESRRG, ETNK1, EXOC5, EYA3, FAABTP, FAM120AOS, FAM20B, FANCF, FAR1, FARP2, FIG4, FIGNL1, FKTN, FNDC3A, FNDC3B, FRYL, G3BP1, GATC, GFM2, GFPT1, GIN1, GK5, GLCE, GLE1, GLG1, GNB5, GOLIM4, GOSR2, GPAM, GPSM2, GRHL1, GUF1, HDHD2, HERC6, HIF1AN, HNRNPU, HOOK3, HSP90AA1, ICE2, IKZF2, IL17RB, INIP, INTU, IPO8, IPO9, IRAK4, IRF2BP2, KIF16B, KLHL9, KRIT1, KTN1, LARP4, LARP4B, LCLAT1, LIPA, LMBR1, LMLN, LONP2, LTN1, LYSMD1, LZIC, MANEA, MANSC1, MAVS, MED17, MED23, MED28, METTL15, MLH1, MMS22L, MRPS30, MTERF2, MTRFR, MYOM1, NAB1, NBR1, NCAPD2, NEK9, NHS, NIPA1, NOL8, NSF, NUP205, PAFAH1B2, PAPOLG, PARP1, PDP2, PDS5A, PDZD11, PEX12, PHAX, PHF6, PHKA1, PHKB, PI4K2B, POFUT4, POLA1, POLR1B, PPARA, PPIL4, PPM1D, PPP1R10, PPP1R9A, PRKCA, PSD3, PTCD2, PTPRD, PURA, QNG1, R3HDM2, RAB23, RAB3GAP2, RAD50, RAPGEF6, RASA1, RB1, RBBP5, REEP3, RNF20, RNF34, RPAP2, RPRD1A, RRAGA, RSBN1L, RXRB, SBF2, SCYL3, SEC23B, SEC31A, SENP8, SERINC3, SF3B3, SIKE1, SLAIN1, SLC25A43, SLC33A1, SLC35D1, SLC5A3, SMC4, SMCHD1, SMYD4, SNAPC3, SNX16, SNX27, SOAT1, SPOP, SSR1, STAMBPL1, STARD13, STAU2, STEAP2, STRBP, STT3A, STX6, SUCLA2, SUGT1, SUZ12, SYNE2, SYNJ2BP, SYNRG, TADA2A, TAF8, TBC1D19, TERF1, TFCP2, THAP6, THNSL1, TMEM245, TMTC3, TNFRSF21, TPP2, TRAPPC11, TRIM44, TRIM59, TRMT9B, TRPM7, TSLIG3B, TSPAN12, TTC21B, TTC39B, TXNDC16, UBE4B, UBR1, UGT8, USP24, USP25, USP32, USP33, UTRN, VLDLR, VPS13A, VPS8, WDHD1, WDPCP, WDR31, WDR36, WDR44, WDR59, WDR5B, WIPF2, XPO1, YEATS2, YIPF4, YWHAG, ZBTB1, ZBTB11, ZBTB40, ZCCHC4, ZDHHC2, ZFP14, ZFYVE26, ZKSCAN5, ZMYM1, ZMYM4, ZNF146, ZNF236, ZNF250, ZNF253, ZNF268, ZNF480, ZNF562, ZNF566, ZNF594, ZNF605, ZNF607, ZNF619, ZNF638, ZNF641, ZNF70, ZNF81, ZNF891, ZSCAN22, ZSWIM1

Column: mmc9.xlsx-2_skyblue_Cluster_Genes-hgnc_symbol
Caption: Table S8. Up_Pos WGCNA Clusters Functional Annotation, related to Figure 4A
Genes (303): AHCYL2, AK2, ALG9, ALKBH8, ANKFY1, ANKIB1, AP3M1, APOL6, APPBP2, ARB2A, ARFGEF1, ARHGAP32, ARSK, ASCC3, ATF1, ATF2, ATF7IP, ATG10, ATL2, ATM, ATP2C1, ATPAF1, BAG2, BBS10, BLTP2, BMAL1, C17orf75, C1GALT1C1, C2CD5, C5orf24, CBY1, CCDC117, CCDC77, CDADC1, CDC42BPA, CDK6, CEP104, CEP162, CFDP1, CHORDC1, CKAP5, CLCN3, CLCN5, CMBL, CNKSR3, CNOT1, COPG2, CRNKL1, CTR9, CUL4B, DCAF7, DENND4C, DIAPH2, DIRAS2, DLG1, DNAJA1, DNAJC16, DNASE1, DUSP19, DUT, EDEM3, EFCAB14, EFR3A, ELOVL6, ENPP1, EPB41, EPS15, ESF1, ESRRG, ETNK1, EXOC5, EYA3, FAABTP, FAM120AOS, FAM20B, FANCF, FAR1, FARP2, FIG4, FIGNL1, FKTN, FNDC3A, FNDC3B, FRYL, G3BP1, GATC, GFM2, GFPT1, GIN1, GK5, GLCE, GLE1, GLG1, GNB5, GOLIM4, GOSR2, GPAM, GPSM2, GRHL1, GUF1, HDHD2, HERC6, HIF1AN, HNRNPU, HOMEZ, HOOK3, HSP90AA1, ICE2, IKZF2, IL17RB, INIP, INTU, IPO8, IPO9, IRAK4, IRF2BP2, KIF16B, KLHL23, KLHL9, KRIT1, KTN1, LARP4, LARP4B, LCLAT1, LIPA, LMBR1, LMLN, LONP2, LTN1, LYSMD1, LZIC, MANEA, MANSC1, MAVS, MED17, MED23, MED28, METTL15, MLH1, MMS22L, MRPS30, MTERF2, MTRFR, MYOM1, NAB1, NBR1, NCAPD2, NEK9, NHS, NIPA1, NOL8, NSF, NUP205, PAFAH1B2, PAPOLG, PARP1, PDP2, PDS5A, PDZD11, PEX12, PHAX, PHF6, PHKA1, PHKB, PI4K2B, POFUT4, POLA1, POLR1B, PPARA, PPIL4, PPM1D, PPP1R10, PPP1R9A, PRKCA, PSD3, PTCD2, PTPRD, PURA, QNG1, R3HDM2, RAB23, RAB3GAP2, RAD50, RAPGEF6, RASA1, RB1, RBBP5, REEP3, RNF20, RNF34, RPAP2, RPRD1A, RRAGA, RSBN1L, RXRB, SBF2, SCYL3, SEC23B, SEC31A, SENP8, SERINC3, SF3B3, SIKE1, SLAIN1, SLC25A43, SLC33A1, SLC35D1, SLC5A3, SMC4, SMCHD1, SMYD4, SNAPC3, SNX16, SNX27, SOAT1, SPOP, SSR1, STAMBPL1, STARD13, STAU2, STEAP2, STRBP, STT3A, STX6, SUCLA2, SUGT1, SUZ12, SYNE2, SYNJ2BP, SYNRG, TADA2A, TAF8, TBC1D19, TERF1, TFCP2, THAP6, THNSL1, TMEM245, TMTC3, TNFRSF21, TPP2, TRAPPC11, TRIM44, TRIM59, TRMT9B, TRPM7, TSLIG3B, TSPAN12, TTC21B, TTC39B, TXNDC16, UBE4B, UBR1, UGT8, USP24, USP25, USP32, USP33, UTRN, VLDLR, VPS13A, VPS8, WDHD1, WDPCP, WDR31, WDR36, WDR44, WDR59, WDR5B, WIPF2, XPO1, YEATS2, YIPF4, YWHAG, ZBTB1, ZBTB11, ZBTB40, ZCCHC4, ZDHHC2, ZFP14, ZFYVE26, ZKSCAN5, ZMYM1, ZMYM4, ZNF146, ZNF236, ZNF250, ZNF253, ZNF268, ZNF480, ZNF562, ZNF566, ZNF594, ZNF605, ZNF607, ZNF619, ZNF638, ZNF641, ZNF70, ZNF81, ZNF891, ZSCAN22, ZSWIM1

Column: mmc9.xlsx-26_black_Cluster_Genes-ensembl_gene_id; mmc9.xlsx-26_black_Cluster_Genes-hgnc_symbol
Caption: Table S8. Up_Pos WGCNA Clusters Functional Annotation, related to Figure 4A
Genes (26): ASF1A, ATP6V0B, C15orf40, C15orf61, CLTA, COA4, COX5B, HMGN3, ISCA2, MPLKIP, MRPL17, MRPL36, NDUFC2, OAZ1, PEBP1, POP7, ROMO1, RPLP2, SNAPIN, TCEAL1, TMEM9, UBE2D4, UBL5, UQCR10, UQCRQ, ZNHIT1

Column: mmc9.xlsx-15_turquoise_Cluster_Genes-ensembl_gene_id; mmc9.xlsx-15_turquoise_Cluster_Genes-hgnc_symbol
Caption: Table S8. Up_Pos WGCNA Clusters Functional Annotation, related to Figure 4A
Genes (70): ARL6IP6, BTF3L4, C1orf52, CALM2, CAPZA2, CBX3, CDC42, CNIH1, COX6B1, COX7A2, DSTN, DTD2, DTWD1, EEF1A1, EEF1E1, EIF3M, GGCT, GSTO1, GTF3C6, HDDC2, HINT1, HSBP1, JAGN1, LAPTM4A, LYRM4, MRPS35, MYL12B, NACA, NAP1L1, NDUFS5, NIF3L1, NMD3, NSA2, NUP37, PDCD10, PSMA2, RCN2, RNF115, RPL11, RPL23, RPL27A, RPL31, RPL35A, RPL36AL, RPL37, RPL37A, RPL41, RPS11, RPS15A, RPS27A, RPS29, RPS6, RPS7, RRP36, RSL24D1, RWDD1, SEC61G, SMIM12, SRP14, SUB1, SUMO2, SUPT4H1, TACO1, TIAL1, TIMM23, UBE2B, UBE2E1, UQCRB, UQCRFS1, XTBD1

Column: mmc9.xlsx-18_darkorange_Cluster_Genes-ensembl_gene_id; mmc9.xlsx-18_darkorange_Cluster_Genes-hgnc_symbol
Caption: Table S8. Up_Pos WGCNA Clusters Functional Annotation, related to Figure 4A
Genes (48): ADPRH, AGTRAP, AHCY, AQP3, ARPC1A, CHMP2A, CINP, CLDN4, CYC1, DCTPP1, DUSP1, ECSIT, EEF1D, EEF2, EFHD2, GADD45B, HDHD3, ITPA, LPAR2, MRPL37, MRPL52, NARF, NDUFA6, OCIAD2, PHB2, POLE4, PPIB, PSMB5, PSMD9, PTMA, RBFA, RFT1, RNF114, RPL13A, RPL15, RPL18A, RPL28, RPL8, RPS16, RPS19, SLC35H1, SYAP1, SYNGR2, TIMCC, TRAF4, TRUB2, TSPAN17, TUBB2A

Column: mmc9.xlsx-13_midnightblue_Cluster_Genes-ensembl_gene_id; mmc9.xlsx-13_midnightblue_Cluster_Genes-hgnc_symbol
Caption: Table S8. Up_Pos WGCNA Clusters Functional Annotation, related to Figure 4A
Genes (100): ABCF1, ACTB, ACTG1, ADGRE5, ADM2, AKNA, ANKRD9, BCL3, BCL7A, CALM3, CARM1, CD276, CFL1, CNOT12, COL18A1, CSF1, CYTH1, DDIT4, DHRS3, DNM2, EIF4G1, ELF3, ELOVL1, EPHX1, ERBB2, ERGIC1, EVC, FGFRL1, FLNA, G0S2, GPT2, HAUS8, IBA57, IDH2, IER5, IFFO2, IQSEC2, IRF1, ITGB5, KCNK5, KCTD15, KIF1C, LDLR, LRRC8A, MCM3, MCM7, MTCL1, MYADM, MYH9, NCK2, NFIX, NFKBIA, NR2F2, NRARP, OAS3, P4HB, PACS1, PDGFA, PDIA5, PEDS1, PFKFB3, PHGDH, PIEZO1, PIGS, PITPNM3, PKM, PLLP, PMEPA1, PTGFRN, PTPRF, PTTG1IP, QSOX1, RAB11FIP4, RHOB, RIPK4, SACK1G, SFN, SH3BP2, SHMT1, SMTN, SNN, SPTBN1, STEAP3, STK24, STX4, STXBP2, SYNPO, TAPBP, TBC1D16, TMEM51, TNIP1, TOB2, TOR4A, TRIP10, TSKU, TSPAN14, TUBB, TYRO3, WDR1, ZFP64

Column: mmc9.xlsx-34_lightgreen_Cluster_Genes-ensembl_gene_id; mmc9.xlsx-34_lightgreen_Cluster_Genes-hgnc_symbol
Caption: Table S8. Up_Pos WGCNA Clusters Functional Annotation, related to Figure 4A
Genes (16): BAZ1A, CLIC4, FRMD6, LATS2, MSN, PHLDA1, QKI, RAPGEF2, RASSF8, RUNX1, SPRED1, STK17B, TGFBR2, THBS1, TNFRSF10D, WWTR1

Column: mmc9.xlsx-6_salmon_Cluster_Genes-ensembl_gene_id
Caption: Table S8. Up_Pos WGCNA Clusters Functional Annotation, related to Figure 4A
Genes (185): ABHD17C, ADAMTS1, ANKRD10, APEX1, ARAP2, ARRDC3, ATF3, ATP13A3, B3GALNT2, B3GNT5, B4GALT5, BACH2, BARX2, BCL10, BCL2L15, BHLHE40, BTG1, BTG2, C6orf132, CA12, CAP1, CARD6, CASP4, CAST, CAV2, CCDC6, CCDC68, CCDC71L, CCND1, CCNG1, CD44, CD47, CD59, CDCP1, CFLAR, CILK1, CMPK1, CPA4, CPM, CREB5, CS, CTDSP2, CTNNA1, CTNNB1, CXCL5, DIAPH1, DSC2, DTX4, DUSP10, DUSP4, EDN1, EGR1, EIF4EBP2, ENAH, EPS8, ERN1, EXOSC10, EZH2, F2RL1, F3, FAM110C, FAS, FHL2, FOSL2, FOXC1, FRMD4B, GALNT1, GNPNAT1, GP2, GPC4, HDGF, HK2, IDE, IFNAR2, IL1RAP, IRAK2, JOSD1, KHNYN, KLF3, KLF6, KRAS, LDAF1, LDHB, LIFR, LIMK2, LIN9, LIPH, LMO4, LRRFIP1, LYN, MACC1, MCL1, MET, MICA, MID1, MIMS1, MPZL3, MREG, MRRF, MTF2, MYL12A, NAMPT, NCEH1, NCOA7, NEDD4L, NEDD9, NFKB1, OSMR, PARD3, PARD6B, PGM2L1, PIM1, PIP5K1B, PNRC1, PRDX1, PRELID2, PRKAA1, PROSER1, PRRG4, PSEN1, PTP4A1, PXYLP1, RAB11FIP1, RALGPS2, RAP2B, RASA2, REST, RNF149, RNF217, RPN2, RPS6KA5, SAT1, SAV1, SDC4, SDCBP, SEPHS2, SERTAD2, SGMS1, SH3RF1, SH3RF2, SHANK2, SLC16A7, SLC19A2, SLC22A3, SLC38A1, SLFN5, SLPI, SMAD3, SMURF1, SNTB1, SOWAHC, SP100, SP140L, SPTSSA, STAMBP, STEAP4, STOM, SYPL1, TES, TET3, TIFA, TM4SF1, TMEM123, TNFAIP3, TNFRSF10B, TP53INP1, TPBG, TRIB1, TSC22D2, TXNIP, UBE2Z, UGCG, VAMP8, VANGL1, VCAM1, VGLL4, WEE1, YWHAZ, ZBTB8A, ZDHHC9, ZFP36L2, ZNF124, ZNF217, ZNF704, ZWILCH

Column: mmc9.xlsx-6_salmon_Cluster_Genes-hgnc_symbol
Caption: Table S8. Up_Pos WGCNA Clusters Functional Annotation, related to Figure 4A
Genes (186): ABHD17C, ADAMTS1, ANKRD10, APEX1, ARAP2, ARRDC3, ATF3, ATP13A3, B3GALNT2, B3GNT5, B4GALT5, BACH2, BARX2, BCL10, BCL2L15, BHLHE40, BTG1, BTG2, C6orf132, CA12, CAP1, CARD6, CASP4, CAST, CAV2, CCDC6, CCDC68, CCDC71L, CCND1, CCNG1, CD44, CD47, CD59, CDCP1, CFLAR, CILK1, CMPK1, CPA4, CPM, CREB5, CS, CTDSP2, CTNNA1, CTNNB1, CXCL5, DIAPH1, DSC2, DTX4, DUSP10, DUSP4, EDN1, EGR1, EIF4EBP2, ENAH, EPS8, ERN1, EXOSC10, EZH2, F2RL1, F3, FAM110C, FAS, FHL2, FOSL2, FOXC1, FRMD4B, GALNT1, GNPNAT1, GP2, GPC4, HDGF, HK2, IDE, IFNAR2, IL1RAP, IRAK2, JOSD1, KHNYN, KLF3, KLF6, KRAS, LDAF1, LDHB, LIFR, LIMK2, LIN9, LIPH, LMO4, LRRFIP1, LYN, MACC1, MCL1, MET, MICA, MID1, MIMS1, MPZL3, MREG, MRRF, MTF2, MYL12A, NAMPT, NCEH1, NCOA7, NEDD4L, NEDD9, NFKB1, OSMR, PARD3, PARD6B, PGM2L1, PIM1, PIP5K1B, PNRC1, PRDX1, PRELID2, PRKAA1, PROSER1, PRRG4, PSEN1, PTP4A1, PXYLP1, RAB11FIP1, RALGPS2, RAP2B, RASA2, REST, RNF149, RNF217, RPN2, RPS6KA5, SAT1, SAV1, SDC4, SDCBP, SEPHS2, SERTAD2, SGMS1, SH3RF1, SH3RF2, SHANK2, SLC16A7, SLC19A2, SLC22A3, SLC38A1, SLFN5, SLPI, SMAD3, SMURF1, SNTB1, SOD2, SOWAHC, SP100, SP140L, SPTSSA, STAMBP, STEAP4, STOM, SYPL1, TES, TET3, TIFA, TM4SF1, TMEM123, TNFAIP3, TNFRSF10B, TP53INP1, TPBG, TRIB1, TSC22D2, TXNIP, UBE2Z, UGCG, VAMP8, VANGL1, VCAM1, VGLL4, WEE1, YWHAZ, ZBTB8A, ZDHHC9, ZFP36L2, ZNF124, ZNF217, ZNF704, ZWILCH
